Paper: PMC12829063
Gene lists read by software from the paper's tables and supplementary files (Rummagene). Names were converted to human gene symbols, whatever the organism studied; row order is not kept.

Column: 40001_2025_3509_MOESM1_ESM.xls-Sheet1-Supplementary_Table_S1_29_mepivacaine-related_genes; 40001_2025_3509_MOESM1_ESM.xls-Sheet2-Supplementary_Table_S1_29_mepivacaine-related_genes
Genes (29): FXYD2, CHRNB2, SCN10A, ATP1A2, SLC6A2, CACNA2D2, DRD1, GRIN3A, ATP1B1, SLC6A3, POMC, GRIN2A, ATP1A3, OPRM1, GRIN1, ADRA1A, SLC6A4, ATP1B2, ATP1B3, PCSK2, CACNA1A, CACNB1, KCNIP2, KCND2, ATP1A1, HTR1A, ATP1A4, CHRNA4, SCN1B
